Gene lists read by software from the paper's tables and supplementary files (Rummagene). Names were converted to human gene symbols, whatever the organism studied; row order is not kept.

Genes (12): CNDP2, DCUN1D3, DOCK9, ENDOU, EPHB3, IER3IP1, LGALS4, PPP3R1, PSG3, SNAP29, ST6GALNAC3, XDH
Column: IRNF_47_2553843.nxml-Table_3-Mediation_Gene

Genes (578): ADA2, ADGRF5, ADSS1, AGER, AGO1, AIFM1, AMBN, AMIGO1, AMN, ANAPC10, ANGPTL8, ANKRD27, ANTKMT, APBB2, APOBEC3G, APOD, APPL1, ARHGDIA, ARHGEF10, ARHGEF2, ARPP21, ASH1L, ATP2A3, AURKA, B3GAT3, B3GNT2, B3GNT8, B4GAT1, BACH2, BAGE3, BCL10, BCL2, BDP1, BID, BMP7, BPGM, BRDT, BRSK2, BST1, C18orf32, C1D, C1QTNF3, C1RL, C1orf210, C1orf226, C22orf15, CA3, CA6, CA9, CADM3, CADM4, CALN1, CALY, CAMK2A, CANX, CAPSL, CARTPT, CAST, CCDC90B, CCL14, CCL17, CCL19, CCL20, CCL26, CCL27, CCM2, CCNH, CD1D, CD207, CD226, CD300LF, CD36, CD3G, CD44, CD55, CD59, CD86, CD96, CDC25B, CDC42, CDCP1, CDKN1B, CDKN3, CEP57, CFH, CFI, CFL1, CHAD, CHKB, CHST1, CHST14, CHST3, CHST9, CIAO2A, CLEC2B, CLEC2L, CLEC5A, CLECL1, CLK2, CLPB, CLPS, CLSTN3, CMA1, CNDP2, CNOT9, COL15A1, COL20A1, COL9A2, COMMD7, COPS2, COX6C, COXFA4L3, CREB3L1, CREG1, CRHBP, CROT, CRYAA, CSDC2, CTNNA2, CTSB, CTSE, CTSH, CTSV, CXCL10, CXCL9, CYP3A4, CYTIP, DBNL, DCAF5, DCUN1D3, DDC, DEFB113, DEFB118, DEFB119, DEFB123, DEFB128, DEFB136, DES, DGKB, DHX58, DIABLO, DIRAS3, DLD, DLL4, DNAJB1, DNAJC30, DNAJC4, DOCK9, DPEP2, DPP7, DPT, DPYSL5, DRGX, DSC2, DUSP6, EDA2R, EEF1B2, EGFR, EIF2B1, EIF3J, ELF5, ENDOU, EPHB3, EPO, EPOR, ERAP2, ERBB2, ERCC4, EREG, ERO1B, ERP29, FAM174A, FAM20A, FAM24B, FAM3B, FAS, FASLG, FATE1, FBLN1, FBXL5, FCGR1A, FCRL2, FCRL5, FGF1, FGFR4, FJX1, FKBP6, FKBP7, FLRT3, FLT3, FLT4, FLVCR1, FSTL1, FYN, GABBR2, GALNT11, GALP, GAPDHS, GCNT1, GDF11, GEM, GFRA3, GLRX2, GMEB2, GNRH2, GPC1, GPR101, GPX7, GRB7, GRID2, GRP, GRPEL1, GSKIP, GSTA3, GTF2I, H1-2, HAMP, HAVCR2, HBZ, HEPHL1, HERC4, HGF, HIPK3, HLA-DMA, HMG20A, HNRNPC, HPGDS, HRK, HS3ST4, HSP90B1, HTN1, HTRA2, ICOS, IER3IP1, IFI16, IFNAR1, IGFBP7, IGSF11, IL17D, IL17RA, IL1RAP, IL20, IL5, IL6R, IMPDH1, INSIG1, INSL4, IRF6, ITM2C, ITPKA, JAM2, JAML, KCNN1, KIR3DS1, KIRREL2, KLK4, KLRK1, KMT2D, KRT5, LAMA4, LCN1, LDHB, LDHC, LGALS4, LIF, LILRB1, LILRB4, LILRB5, LIPN, LRCH4, LRRC19, LRRC3, LRRN3, LRRTM4, LST1, LTA, LY86, LYSMD4, MADCAM1, MAGEA3, MAGI2, MAMDC2, MANBA, MANSC1, MASP1, MBD4, MCEE, MDH1, MEF2C, MEPE, MESD, MFAP5, MGAT4C, MIA, MICB, MINAR1, MMEL1, MMP12, MMP13, MMP14, MOB1A, MPL, MRAP2, MRPL14, MRPL33, MRPL34, MRPL52, MRRF, MSMB, MSRB3, MTCP1, MTRF1L, MXRA8, MYC, MYCT1, MYSM1, MZB1, NAALAD2, NAGS, NAT1, NCR2, NCR3, NDC80, NDST1, NDUFAF8, NECTIN3, NEO1, NEURL4, NFU1, NHEJ1, NPS, NR1D1, NR1D2, NR1H2, NR4A1, NRG1, NRG4, NRXN2, NSG2, NT5E, NTF4, NTRK2, NUCLEOLIN, NUDT12, NUDT9, NXPH1, OAS1, OAZ1, ODC1, ORC6, OSBPL11, OSCAR, OSTN, OTUB2, P4HA1, PABPC4, PAIP1, PAK5, PALS2, PAPOLG, PAPSS1, PARP16, PAX4, PCDH10, PCDHA4, PCDHB10, PCSK7, PDE2A, PDE3A, PDGFRA, PDGFRL, PDIA5, PEX14, PEX5, PGK1, PGLYRP1, PGRMC2, PLA2G2A, PLA2G2C, PLBD1, PLEKHA1, PLG, PLOD3, PMVK, POFUT1, POFUT3, POGLUT1, POGLUT3, POLR1C, POSTN, PPCDC, PPM1A, PPP3R1, PPT1, PPY, PRB4, PRC1, PRELP, PRKCA, PRL, PRMT3, PRNP, PRRG4, PRTN3, PSAPL1, PSG3, PSMB5, PTEN, PTGDS, PTGR1, PTH1R, PTHLH, PUS1, PYDC1, RAB39B, RAD1, RAET1E, RAP2A, RARRES1, RASA1, RBBP6, RBFOX2, RBM28, RBM39, RECQL, RELL2, RETN, REXO2, RFK, RFXAP, RGS10, RGS3, RHOG, RIC3, RIPK2, RMI1, RNASE10, RNASE13, RNASE4, RNF122, RNF13, RNF148, RNF215, RNGTT, ROBO3, RPLP2, RPS3, RRM1, RSPO4, RSRP1, RUFY1, RXFP1, S100A2, S100A4, S100A9, SAP30, SARS2, SAXO6, SCGB1C1, SCP2D1, SEC13, SEC61B, SEC61G, SELL, SERAC1, SETD2, SETMAR, SF3B4, SFTPC, SHC2, SHC4, SIRPA, SIRPB1, SKP1, SLAMF8, SLC35G2, SLC41A2, SLC4A8, SLCO5A1, SMAD4, SMIM9, SMOC1, SNAI2, SNAP25, SNAP29, SNCA, SNORC, SNX4, SOCS3, SOCS7, SOD3, SORT1, SPATA20, SPINK6, SPRING1, SPTAN1, SRSF6, ST6GALNAC1, ST6GALNAC3, ST8SIA3, STAB1, STAMBPL1, STC1, STX10, STX1B, STX7, STX8, SUN5, SYT17, SYT8, SYTL4, TAX1BP1, TBCA, TBX5, TEAD3, TEAD4, TEPSIN, TIE1, TINAGL1, TJP1, TMED10, TMEM132A, TMEM132B, TMEM167A, TMEM230, TMIE, TMPO, TMPRSS5, TNFRSF11B, TNFRSF4, TNFSF9, TNNI3, TOLLIP, TP53, TP63, TPK1, TPSG1, TRAF4, TSLP, TTL, TXLNA, TXN, TXNDC11, TXNDC5, TXNRD1, TYK2, U2AF2, UBC, UBE2N, UBE2T, UCK2, UGT1A8, ULBP1, UMODL1, UNC5A, UNC5B, UNC5C, UQCRB, USP21, USP25, UXS1, VARS1, VCL, VIT, VSIG1, VSIG2, WBP1L, WDR1, XDH, XRCC4, ZNF10, ZNF329, ZNF382, ZNF410, ZNF415, ZNF566, ZNRF4, ZP4
Column: IRNF_A_2553843_SM2774.xlsx-Additional_file_4-Unnamed_2

Genes (127): ABHD14A, ABL2, ADAMTS4, ADH1B, AGR2, ANAPC7, ANGPT2, APAF1, ARFIP2, ARMC5, ART4, ARTN, ASAP2, ASIP, AZGP1, B4GALT6, BGN, C1orf226, C2orf66, CALCA, CAMK1, CAT, CCDC126, CCDC51, CCL5, CD177, CD63, CNDP2, COLEC12, COLGALT2, CRABP2, CRYBB2, CSAG1, CSDC2, CTCF, CTSS, CXCL16, DCUN1D3, DEFB125, DNAJB1, DNAJB9, DOCK9, DPEP1, DSG1, EHD4, ENDOU, EPHB3, FAP, FCGR2B, FCGR3B, FCN1, FLNA, GOT1, GPC1, GSTM1, H6PD, HGD, HGS, HP, HSPA1L, ID1, IER3IP1, IL10RB, IL1B, IL1R1, IL20, IL34, INSIG1, ITGA5, JPH3, JUN, KDR, KIR2DS2, KLRF1, LGALS4, LGMN, LRRN3, LRRTM2, MANSC4, MEGF10, MFNG, PAIP1, PCBD1, PDGFA, PDRG1, PES1, PMEPA1, POMC, PPIA, PPIB, PPP2R3A, PPP3R1, PRKG1, PRSS37, PSG3, PSMA4, PTGR1, PTP4A2, PTPN1, PTPRJ, PTPRS, QPCTL, RAC3, RGS19, RNF149, RSPO4, SCO1, SEC11C, SERAC1, SIGLEC8, SLC26A5, SLC5A8, SNAP29, SPINK8, ST6GALNAC3, TAFA4, THBS3, THPO, TPO, TSLP, TSR3, TST, ULBP3, VSTM4, XDH, ZFP91, ZNF774
Column: IRNF_A_2553843_SM2774.xlsx-Additional_file_5-Unnamed_1

Paper: PMC12409868
